Paper: PMC8574973
Gene lists read by software from the paper's tables and supplementary files (Rummagene). Names were converted to human gene symbols, whatever the organism studied; row order is not kept.

Column: dcpt_bib_supplementary_r1_v4_bbab272.docx-1-Targets_of_drug1
Caption: Table S1. Since the combination prediction model makes use of the drug-target interaction profiles (**Supplementary Figure S1**)  Click here for additional data file
Genes (6): IGF1R, WEE1, MAP2K1, MTOR, IRAK4, GPX4

Column: dcpt_bib_supplementary_r1_v4_bbab272.docx-4-Targets_of_drug2
Caption: Table S1. Since the combination prediction model makes use of the drug-target interaction profiles (**Supplementary Figure S1**)  Click here for additional data file
Genes (7): PORCN, HDAC8, BCL2L1, EIF2AK3, KIF11, MTOR, KDM6B

Column: supplementary_table1_bbab272.xlsx-Cancer_genes-Gene_name
Caption: responses and less toxic effects, we used 352 single-drugs targeting 423 proteins (Figure 1; **Supplementary Table S1**)  Click here for additional data file
Genes (686): BAP1, COL1A1, IDH1, ATR, SRSF3, RPRM, CASP8, EPHA6, PSME1, RANBP2, TDP2, MECOM, MAPK15, CCL5, TIMP4, STK40, PRKCZ, UBE2C, AKAP9, LAPTM4B, CD52, NFE2L2, CHIC2, CCL4L2, MAPK12, DCN, PDP1, PAK5, ABI1, PTPRB, FH, RUNX1T1, C1QB, HOXA11, GPC3, FANCG, IL7R, RANBP17, SRGAP3, NSD1, PI3, NT5C2, ALK, KIF11, KDR, GPR3, KIAA1549, SRGN, EMP3, PCK2, BRCA1, DGUOK, MAP3K13, BMPR1A, LAPTM5, RPS6KA2, FOXO1, CCL3, TPTE2, RHOH, FNTA, NF2, NFIB, TRDMT1, KCNH5, CDKN1A, KRT17, PSMD11, MMP7, SS18, CAMTA1, IL1B, ARHGEF12, PDE4DIP, RARA, TUBB1, BCL3, MGMT, LSM10, CTSL, TET2, PAX3, TYROBP, SLPI, PRR11, CD7, PSMD14, AXL, KDM5C, ERBB2, PDCD1LG2, H2AC25, FOLR1, GABRA2, CHN1, TENT5C, NFATC2, TRIP11, SERPINF1, KMT2D, MN1, PRMT1, RALGDS, ERCC5, DMKN, UBE2D3, OMD, DLG2, RAD51AP1, USP6, PML, RPN1, PSMC5, COL3A1, MITF, NR1H4, ASXL1, BIRC5, CRABP2, WNT16, SGK2, XPO1, PSMC3IP, ETV5, BRIP1, DCTN1, PSMC3, COL1A2, MRTFA, JAK3, IGF1R, SPOP, MDM4, LCK, IGFBP2, LCP1, SPARC, SPEN, ALDH2, PTCH1, FLCN, CLIP1, PDE4A, EIF4A2, HLA-A, PTPN6, MAD2L2, CTNNB1, MSLN, ATP2B3, MYH11, KDM5A, CD3D, MPP2, LILRB1, DEK, PIK3CD, PSME2, NIN, DAXX, FYRD1, FLT1, TCF3, RPA3, BCL6, C19orf33, PSMD6, DNMT3B, CLDN3, AFF4, BCAM, ESR1, ADAM17, IGF2R, PSMC6, HLA-B, FANCD2, PIK3C2A, CHUK, EZH2, DNMT1, CCL3L3, MEN1, SFN, EHMT2, MTOR, MAP2K1, MARK3, FHIT, NCOA1, POU5F1, KIF5B, BRCA2, S100A9, CANT1, SUPT3H, H1-2, LCN2, FANCF, XPC, HDAC1, FAM131B, C1QA, HRAS, ELK4, HERPUD1, NCOA2, FCRL4, USP15, ETV6, EFNA4, NTRK1, NADK, FOXP1, BTG3, CDKN1B, CIC, CLDN7, PTPRE, APH1A, CDC25B, SETBP1, CGREF1, ARNT, SGK3, SOX2, KCNE2, OTUB1, CARS1, STIL, RPL22, EXT2, EPS15, DSP, YWHAE, DDX6, TPK1, EZR, SUFU, NF1, LSM14A, HDAC6, PTPRC, RGCC, NCOR1, MUS81, NBN, CCDC80, NCOR2, MCM7, KNL1, SMAD4, PRKCE, MAP2K6, CLDN4, CDK7, PMS1, CARD11, PRKCI, RRM1, GSTP1, ZCCHC8, FCER1G, FGFR1, AKT2, CCND1, HDAC4, TNFAIP3, AMER1, TNKS, PCSK7, CD9, MNX1, ARID1B, MYC, FGFR2, CSF3R, STK32A, XPA, ELN, MSN, ARHGAP29, TAL1, TNFRSF17, HNRNPA2B1, ETV1, U2AF1, BRAF, DAB1, RAF1, MT2A, HMGA1, RAD21, S100A14, WFDC2, UBB, NUP214, WNT11, EP300, ATP12A, PSMC2, CHEK1, CD24, HSP90AA1, CDK12, TRIM24, PPP1CA, FBLN1, PIK3C2G, BRD4, HDAC7, RECQL4, APOA2, TCF7L2, ATRX, PIK3CA, EXT1, UCHL5, PDGFB, DNM2, TBL1XR1, ITK, PRKCD, HOXA9, VIM, CD74, RAP1GDS1, PCK1, PSMB10, BTG1, FGFR3, ARID2, S100A1, POLE, MLH1, CASP2, MC1R, APOE, GATA2, CDKN2C, CTHRC1, RNF43, KIT, KLF6, BLM, PLAAT3, HDAC9, FANCE, EGFR, SF3B1, DICER1, ERBB3, HTR1B, MAP4, NRG1, ERC1, MET, GAS7, FASN, CD19, GUK1, STAT6, MYH9, PSME4, HK1, HLA-DRA, KLK6, MAML2, FGF14, IDH2, BGN, RAD51B, MSH2, GRIN2A, NSD3, MAF, NDRG1, PER1, PIK3R1, CCNE1, STAT5B, CHEK2, PTEN, HNF1A, PRKCB, IL6ST, PSMD7, PSMG1, WDCP, ALOX5AP, KRT7, REL, SNX29, PRF1, RARB, PCM1, MDK, STK11, PLCG1, FLI1, TIMP1, AFDN, MYOD1, IGFBP7, RB1, JAK1, AKT3, NSD2, SPINT2, GABRA6, ID2, ABL1, PLAG1, MAPT, BCL10, CD79A, BCR, PAX5, GABRA5, FGF10, TSC1, MDM2, ERBB4, NAIP, PSMD5, CFD, BCOR, MPL, MMP2, FEV, MMP11, DCX, TFRC, WNT3A, CDX2, PSMD2, PDGFRA, PRKCQ, KRAS, PTPRD, THRAP3, CACNA1D, DGKI, CEP89, RNF213, DGKZ, STRN, SSU72, C11orf96, SPARCL1, FGFR4, MAP2K3, TERT, ATP6V1G3, SDHAF2, BCL11A, BIRC3, CCND2, ATG5, HIP1, TTK, IL6, DNMT3L, PIK3CG, ARID1A, CKS1B, PSMA8, NDUFB9, RHOA, PARP1, CLU, TOP2B, ACSL3, MUTYH, PGK2, FNTB, SND1, KDM2B, RGS1, S100A2, HDAC8, APOC1, CDC73, NUP98, FAS, ACTR8, CD69, PBRM1, TPM3, NAE1, SLC45A3, HDAC5, ATP1A1, KDM6A, TP53, CD44, AKT1, TPR, PIK3CB, JAK2, CD2, SGK1, ATXN3, NCSTN, WIF1, RECQL5, WNT10A, FLT4, IL2, PFKP, PMS2, MAP2K7, RAC1, DDX5, GMPS, TOP2A, LGALS1, PRKCG, HLA-DPB1, TRAF7, CDH1, ROS1, NKG7, TSHR, GYPC, DDX39B, CALR, ARHGDIB, RAB6C, TAF5L, COL2A1, RUNX1, TRRAP, PSMC1, PDGFRB, KRT8, ASCC1, HOOK3, SFRP4, PTPN11, AKAP7, PSMD4, CDKN2A, SMO, RET, ATM, CBLB, GATA3, UBR5, WEE1, TUBB3, PPP1R1C, MAP2, ZNF521, FBXW7, PRMT6, MTCP1, JUN, CCNY, PSMD13, BRD3, TSC2, TCF12, PRKACB, KCNJ5, VEGFB, PTPRK, TOP1, FOXO3, PSMA3, KRT19, BIN1, PIK3C2B, PSENEN, PALB2, ATP1B3, FANCA, AFF3, CXCR4, INHBA, STAG2, PRDM16, TFEB, WNT5A, TUBB, PPARG, EPCAM, SUZ12, NRAS, ETNK1, PPFIBP1, ABL2, APC, NTRK3, NEK11, MYOCD, TTN, STAT3, MLLT3, CLEC2B, SETD2, NUMA1, MSH6, UBA3, CCDC6, S100A13, KRT18, WIZ, ELF4, EBF1, MAST2, SLC34A2, TFE3, HMGA2, ERCC4, CCL4, CREB3, PICALM, CREB3L2, CTCFL, TUBB2B, MGP, FOXO4, MAL2, FUS, LYZ, PSMF1, PRKCA, CLTCL1, EIF2AK1, EHMT1, CRTC3, WNT2B, PRDM1, TFPT, PSEN1, LUM, BDKRB2, WNT10B, AXIN2, PWWP2A, MAP2K4, FBXO11, AR, TSC22D3, WNT2, EIF3E, B2M, PSEN2, PAX7, KSR2, GOPC, PRKAG2, CHCHD7, GNAS, MYO5A, AXIN1, FLT3, WRN, OLIG2, BAX, GTSE1, FCGR2B, BUB1B, OBSCN, CYP3A5, TACSTD2, TEK, SMARCA4, ACVR1, DNMT3A, CSNK2A1, CYLD, SFRP2, MAX, ELF3, HOXA13, SSX1, RSPO3, LIFR, PSMD1, NOTCH1, COL6A2, WDR82, SOD1, MUC1

Column: supplementary_table1_bbab272.xlsx-Cancer_genes-Ensembl_ID
Caption: responses and less toxic effects, we used 352 single-drugs targeting 423 proteins (Figure 1; **Supplementary Table S1**)  Click here for additional data file
Genes (688): PSMC3IP, PMS1, XPA, RPA3, TOP1, PLCG1, PSMC1, PRKCA, CYLD, FHIT, DDX39B, PIK3C2G, IL6ST, CALR, ID2, JUN, FGFR2, CTSL, PSEN2, RAD51B, ARNT, RARA, RNF43, HTR1B, ARHGEF12, SUZ12, MUC1, TENT5C, KDM6A, PCSK7, NBN, PDE4DIP, FANCF, AKT2, MITF, TUBB3, JAK2, IL6, RANBP2, PTPN6, PRF1, TDP2, BCL11A, FCGR2B, AXIN2, JAK1, HMGA1, RAB6C, STIL, EMP3, PAK5, RUNX1, TIMP1, FOLR1, INHBA, MN1, PAX3, GSTP1, COL2A1, TUBB, WNT5A, PTEN, DNMT1, ETNK1, MYH11, MT2A, C1QB, TRAF7, BRD3, RRM1, NUP214, AKAP7, ERC1, TOP2A, PPP1R1C, SGK1, CBLB, BAP1, STK32A, TRIM24, PTPRD, FLT3, CDKN2A, FLT1, RAD51AP1, MAP2, CLEC2B, LAPTM5, UCHL5, LUM, PSMD6, NCSTN, PARP1, FCER1G, HDAC7, EPHA6, FNTA, PIK3CD, C19orf33, SLPI, KRT8, BGN, MPL, NSD2, PICALM, DNMT3A, CYP3A5, CTCFL, RAP1GDS1, BRCA2, HDAC8, XPC, SMAD4, BCL10, EHMT2, CAMTA1, GATA3, CDKN2C, TPK1, RGS1, PWWP2A, PAX5, BCOR, PTPRB, HSP90AA1, KDR, DEK, FANCA, WNT10A, FOXO4, BAX, FBLN1, HK1, SGK3, AR, CLDN7, BCAM, MAF, OBSCN, CHN1, PSMD7, CD9, MAPT, PPP1CA, PSMC3, CLDN4, TPTE2, SSU72, SUFU, CANT1, SDHAF2, SETBP1, CDKN1A, MMP2, ERCC4, IL1B, KCNH5, PRKACB, XPO1, ATP1B3, MSH2, MDK, BIN1, SEM1, CDK7, FLI1, LYZ, CCND2, WNT2B, FANCE, HRAS, NF1, CLU, ABL2, MSH6, SLC45A3, ABI1, CD19, U2AF1, MAL2, RPRM, TPR, CCNE1, SOX2, SRGN, MDM2, KRAS, TFEB, PCM1, MAML2, FGFR1, FYRD1, EZH2, OTUB1, PDCD1LG2, WEE1, POU5F1, RB1, SOD1, OLIG2, DDX6, ALOX5AP, PSMB10, KRT18, NTRK1, PTCH1, BMPR1A, TAL1, ROS1, TSC22D3, PSEN1, PSME4, CDK12, MYO5A, MAPK15, RHOA, PSME1, TOP2B, STAT5B, BCL6, PFKP, TFPT, BIRC3, UBE2D3, LGALS1, STRN, NFATC2, NADK, CHUK, WDCP, BUB1B, TSC1, CXCR4, CCL5, NDRG1, CASP2, APOA2, PIK3C2A, FGFR4, MSN, PRR11, PDE4A, AKAP9, CCL3L3, CD24, ZCCHC8, CLDN3, MAP3K13, SS18, HDAC5, UBB, GABRA5, ERBB3, NFE2L2, PDP1, MEN1, PI3, HDAC9, REL, HOXA13, NIN, CD7, APOC1, NDUFB9, MUTYH, SPEN, HIP1, EXT1, RECQL5, NCOR1, GABRA2, PRMT6, ASXL1, RALGDS, SERPINF1, ATM, PRDM16, PBRM1, PSMD4, PTPRE, TYROBP, PCK1, DDX5, RET, GYPC, WNT16, ESR1, MAD2L2, PDGFRB, ERBB2, ACTR8, NRAS, LCP1, EGFR, FUS, TUBB1, RECQL4, UBA3, AKT3, TRDMT1, IGF2R, DAXX, MAST2, ELK4, RPN1, CEP89, HDAC1, PRKCZ, KSR2, S100A1, KCNE2, AKT1, SUPT3H, ACVR1, MAX, CKS1B, GTSE1, KDM2B, EPS15, SPARC, AMER1, C1QA, H2AC25, S100A2, RPL22, IGFBP7, RSPO3, PMS2, USP15, TUBB2B, SEPTIN9, PTPRC, PRKCB, BDKRB2, TPM3, ATRX, UBR5, MTCP1, CLTCL1, AXIN1, PRKCD, KDM5A, CASP8, TP53, IL2, NUP98, BLM, ARHGAP29, DICER1, RAC1, HDAC6, DGUOK, TIMP4, FLCN, PSMD5, SPINT2, SEPTIN6, PSMD13, TCF7L2, PSMD11, ZNF521, ITK, PSMD14, CARS1, NOTCH1, FCRL4, PRKAG2, FBXW7, STAT3, DGKI, MNX1, APC, CD52, TNFAIP3, KMT2D, ALDH2, SFRP4, CARD11, EIF2AK1, TSHR, APOE, HNRNPA2B1, FAM131B, FEV, GOPC, EIF3E, TEK, RPS6KA2, SFRP2, FANCG, CCL4L2, S100A14, PRKCE, RGCC, DCTN1, GPC3, FGFR3, RAD21, MMP7, PRKCG, UBE2C, MMP11, CFD, CTHRC1, PSMC2, PLAG1, AFF3, YWHAE, COL1A2, LSM10, COL3A1, DLG2, MUS81, SLC34A2, MYC, MAP2K3, MGP, ARID1B, HOXA9, NKG7, ERCC5, WRN, KCNJ5, MAP2K4, PSENEN, PLAAT3, ABL1, PSMC5, CACNA1D, MYOCD, FOXO3, NRG1, CDH1, KRT17, CIC, ACSL3, EHMT1, WNT3A, SND1, WFDC2, CDC73, LIFR, CCL4, TFE3, ETV6, AFDN, MLLT3, MAP2K1, STK40, WNT11, ARID2, CREB3, CCDC80, MYOD1, CDKN1B, DMKN, ATR, NF2, PGK2, KIT, NTRK3, TACSTD2, TAF5L, PALB2, LAPTM4B, PPARG, SETD2, HOXA11, TTN, CRTC3, EPCAM, SMO, ATP1A1, FNTB, CLIP1, RAF1, PML, WIF1, STAG2, NSD3, CHEK1, CD3D, GAS7, PRMT1, CHIC2, GUK1, BRD4, TCF3, PER1, DAB1, S100A9, EFNA4, EP300, PDGFB, PIK3CA, RARB, PTPN11, MYH9, FBXO11, MCM7, GABRA6, NCOA2, SSX1, THRAP3, KDM5C, IGFBP2, WNT2, FANCD2, CSF3R, TCF12, SRSF3, CD69, IL7R, PRKCQ, ELF3, ETV5, DNMT3B, SGK2, MET, POLE, CHEK2, WNT10B, SF3B1, APH1A, NAIP, LSM14A, PSMF1, KRT7, FASN, NSD1, MECOM, CSNK2A1, PSMA8, HLA-A, STK11, PDGFRA, GRIN2A, EXT2, KIAA1549, RHOH, ADAM17, PIK3C2B, JAK3, MAP2K6, TRRAP, BIRC5, CD74, NFIB, TBL1XR1, BTG1, FLT4, ATG5, NT5C2, H1-2, CDX2, BCR, EBF1, TNFRSF17, FGF14, PSMA3, DCN, C11orf96, ELF4, HMGA2, BTG3, HLA-DPB1, TERT, MLH1, BRAF, STAT6, GPR3, HERPUD1, PAX7, ELN, ARID1A, SFN, MTOR, CD2, BCL3, HLA-B, MGMT, TSC2, KIF11, PRDM1, IGF1R, MRTFA, PIK3CG, CCL3, CTNNB1, SPOP, MSLN, COL1A1, CCND1, PIK3CB, MARK3, PPFIBP1, BRIP1, PSME2, PCK2, PSMD1, DNMT3L, MAP2K7, HLA-DRA, HNF1A, KIF5B, MPP2, RUNX1T1, CREB3L2, VIM, SMARCA4, NAE1, HOOK3, WIZ, SRGAP3, NUMA1, PRKCI, CDC25B, LILRB1, FGF10, CRABP2, ATP12A, SPARCL1, ETV1, TRIP11, TNKS, ALK, KLK6, PSMD2, TFRC, EZR, DGKZ, DCX, ERBB4, EIF4A2, PSMG1, SNX29, CD44, PSMC6, RANBP17, ASCC1, AFF4, IDH2, KLF6, PTPRK, USP6, ATP2B3, NEK11, ARHGDIB, ATXN3, RNF213, CCDC6, PIK3R1, FAS, DNM2, WDR82, B2M, NR1H4, LCN2, TTK, LCK, VEGFB, TET2, HDAC4, GATA2, DSP, NCOA1, ATP6V1G3, CHCHD7, IDH1, KNL1, GNAS, GMPS, AXL, MAP4, CD79A, CGREF1, MC1R, S100A13, KRT19, FOXO1, FOXP1, CCNY, BRCA1, MDM4, FH, COL6A2, OMD, MAPK12
